Paper: PMC6367455 (part 1 of 3)
Gene lists read by software from the paper's tables and supplementary files (Rummagene). Names were converted to human gene symbols, whatever the organism studied; row order is not kept.

Column: 41467_2018_8020_MOESM5_ESM.xlsx-CRISPR_hits_expression-Gene_info
Caption: FLCN as an essential gene during the exit from the naïve pluripotent state. a H3K**2**  Supplementary Data 2
Genes (581): PARP2, SFTPD, WAC, NXT1, H4C8, SPARCL1, DUSP6, SETD3, DIABLO, ZNF502, MEIOC, ING5, NECAP2, NDUFS6, BNC2, TAC3, SLU7, RNF122, CAMK2N2, ABCF1, SMARCD2, GARIN1B, MN1, PRAF2, DLGAP5, MBD3, TRMT11, BLTP3B, REPS2, PDZRN3, ABCB8, WDR47, EBF3, OTUB1, SYT15, SMARCB1, GOT2, ARMCX5, AIRIM, MYL9, TBC1D32, TOB1, GPATCH2, IMP4, DOP1A, MTCH1, MRPL57, DOCK5, PMAIP1, ZFHX4, PDLIM5, ILRUN, DES, PLRG1, ASCC1, SAMM50, USP9X, SAGE1, RBIS, FMO5, PKLR, GTPBP8, UBC, HOOK1, LDAH, SLC29A1, TOX3, MAPDA, WDR12, EFNA3, DLK2, PIGL, APAF1, COPB1, ZNF107, SLC25A32, GARIN5A, ATP6V0E2, FANCB, CRLF3, CADM3, RPL26L1, ITPK1, ALAD, OST4, MKLN1, NDUFA6, NMI, ABCA7, MRPL32, COX19, CHCHD10, ZNF580, ATP6V1E1, PIK3IP1, YTHDF1, PSKH1, GADD45A, PIP4P2, VEGFC, LRRC34, PROM2, ZNF385B, MESD, COG5, TUBG2, TM2D1, HAS2, PREP, TCTN2, MRPL49, RPL35, ARF5, MRGPRF, NUP50, ICA1, MTF2, MRPS24, PCDH9, KIFBP, YIPF4, PCDHGB5, FAU, MIS12, OCIAD1, BSPRY, ALG6, MAFA, DUS4L, PES1, RFXAP, N4BP1, RPP40, DDX11, ERBIN, ITPA, SLFN13, TRMT61B, RBBP7, ELOVL5, INPP5B, SLC6A6, ATMIN, DFFA, ABR, LMO1, NINJ1, ZCWPW1, TGFBR3, ZKSCAN5, HCN3, BNIP1, RBM42, PPP1R9B, SOX9, AFG1L, HS6ST3, DNAJB9, RNF39, DAZAP1, BTN2A1, MYDGF, MRC2, WDR13, BBC3, ATP8B1, ACSL4, TNFRSF8, GH2, SLC35D1, PARL, CLCF1, HOXB9, MYL4, VPS8, FLII, SLC39A1, ANTXR2, ACOT4, MRPL21, NPRL2, RNF10, PAQR9, ACAT1, BUB3, ZMYM6, B3GALT6, SINHCAF, ZNF232, DLG1, AGTR2, MVD, DDX3Y, KLF7, GPI, ZNF296, SLFN12, HNRNPM, HMBS, RDH14, ARL5B, IRF2, MNT, PLEKHH1, ZZZ3, ANKS6, HS1BP3, LIPG, EIF3H, F2RL3, PCF11, TTC1, NBR1, SAT1, SYNPO, SLC13A1, PLEKHN1, CHD6, GPATCH4, TTC21A, POC5, PNPLA2, TBX4, EIF5, DHX38, MAP3K12, ZNF146, PSMG1, ADAM19, ALAS1, SV2A, TRPT1, MSMP, TTC29, LAMP2, SLC22A17, GNPTAB, PHKB, IL34, WWC2, CSMD2, SAXO5, DMPK, DERL1, EGFL8, KLHL27, MYSM1, SMPD3, VPS54, GCOM1, LTBP1, MCOLN2, MRPS28, USP30, PDK1, SPN, SNX10, ACTL6B, SLC46A3, DOLPP1, MPST, IKZF5, MFHAS1, PCSK9, TUFM, CLASP2, CDO1, ANXA3, MVP, POLR2B, PHYHD1, CD300LG, TMEM151A, ZBTB38, TROAP, APIP, EIF4E, PACS1, NECAB3, ZBTB2, TMEM213, PSMB3, NR1H2, BMAL2, MTIF3, LRAT, RNF26, RBM24, UBE2B, HYOU1, TTC28, MRPS12, MTMR6, ZRANB3, GPR107, FLCN, C1QTNF12, CES1, CENPQ, ERP44, TPRKB, POFUT1, B3GALT1, TMED1, H2AC16, HNRNPR, TMC8, COX6A1, PSMC1, RPL10L, SMOX, SSR3, MYNN, RCAN1, ZNF343, CLK2, SGTB, ALOX15B, HCCS, VARS1, HS3ST4, UROD, C9orf40, PKN2, TOE1, CP, HDHD3, NRBF2, ELAPOR2, SNAI3, MAP2K3, CTSC, FBXO21, HNRNPA3, GREB1, INTS1, TRPM3, ZNF420, AR, SPEN, UPK3B, TGOLN2, FITM2, PATZ1, PPP1R12C, FBXO5, FIGNL1, ATP5PF, PPP6C, DENND2C, SSRP1, RABEP2, APOE, SUGCT, TSC22D4, SLF2, CTNND2, RC3H2, RNASEL, EHMT1, PRKAR2B, DPH3, DLC1, MZF1, TM4SF18, MIOS, RIGI, CA11, LZTS1, JMY, MOSPD2, VASH1, PLCB2, TXNDC11, ACTN2, TMBIM1, CFAP68, AIFM3, RALA, GPRC5C, TNFRSF25, FAHD2B, ALDH3B1, PADI2, ST3GAL3, GDAP1, RPS15, FAR2, H2BC13, ABCG2, ZMYM4, SESN3, CCDC159, CTCFL, ZDHHC9, TPM2, INPP5D, IARS1, ATP2B1, GAR1, LAS1L, HNRNPH3, C1orf53, PLOD3, LLGL2, ZNF318, ZNF555, TMPRSS11E, OBSL1, CASP7, RNASEH1, TRUB1, CASZ1, TOPORS, FUZ, CIAO3, REV3L, OSR2, THEM4, LPAR4, DCLRE1A, GRM6, COL9A3, NPNT, CASP9, H4C2, RASGRP2, ASPRV1, LRRC4, SPIN4, ADGRL2, MTG2, CBX3, MED12, WDR46, REG1A, ZNF687, CCT3, C2orf42, CEMIP2, ASB12, SQSTM1, RAB39B, YAF2, TENT5B, SMARCAD1, SMARCA1, HTR1D, GIPC2, HHIP, PSTK, ATXN10, GLRX3, FAM131B, CPS1, ADAT3, ZC3H12B, POLN, ACBD7, RACGAP1, GABARAPL1, BSCL2, NR2F1, DHODH, KLK7, TMF1, SEC24A, ALKBH1, PCDH8, GOLGA1, CDCA2, SMARCD1, UROS, PCMTD2, FAIM, FBXW5, CARD11, RPS3A, CENPF, BCL2L12, SEC63, ZFP82, CELF5, MRPL18, KIF1B, TENT5A, MON1B, SLC38A12, SLC25A37, COQ3, OSBPL11, ARL6, MED19, BICDL1, FAM135B, CYP2R1, ERLIN2, TBX1, PKNOX2, ZNF229, PRKCD, CCNJ, CASP3, TRIR, PNMA8B, CHN1, PIWIL2, ALKBH7, MAP2K7, KIF20B, PIK3R2, EEF1E1, C11orf68, CPLX2, HRC, MGAT4C, SMPDL3A, MIDN, RPL9, SECISBP2, CD200, SLC39A3, BAD, BUD13, SCFD1, LIMK2, RFLNA, ITGAX, TADA1, CAMK1, DNM1L, KIAA1217, GRK4, GON7, MAP7D2, NCAPG, PARP16, NUDT10, NAV3, GAL, FIBIN, STAG3, FGF11, GPHRA, CDK8, DTX3, SULF1, TP53, S100A14, IFT88, ZNF709, ING4, C9orf78, HADH, DNAAF19, BPGM, CDKN2AIP, TRAPPC6B, ABCA3, MMUT, GLT8D2, SELENOW, KIAA1191, SLC12A9, RNF130, WDR11, HLA-DMA, DDX41, MED16, CACNA1C, KCNJ5, KLHDC8A, GJB2, SYTL4, NFYC, ST14, SYTL2, ARSI, SNRPA, DDAH2, NPEPPS

Column: 41467_2018_8020_MOESM4_ESM.xlsx-S1A-GName
Caption: towards the primed stage, even when grown in naïve-like culture conditions (2iL-I-F)1 (Supplementary Fig. **1A**)  Supplementary Data 1
Genes (1106): HOXA10, OAF, LVRN, PRRX1, FOXA2, ABCG4, BMP6, ICAM4, PURA, CCND2, NEUROD2, MT1E, HOXC8, TMEM38B, FOXD4, MAL, HPGD, ANTXR1, KCNJ5, SP5, HOXD13, SVEP1, SALL3, MDGA1, HOXC12, ANO1, ESR2, IMPDH1, HS3ST3A1, CNTFR, CDX2, DLX5, EPO, TOP6BL, FOXJ1, E2F8, ZNF664, PYGB, EPHX1, ARHGEF17, GAS6, AMER3, PAX8, PTPRN2, SLFN12L, ZNF703, VASH1, MCOLN3, HOXD10, UBE2J1, EFHD1, ICAM1, NR2F2, CER1, NTN4, RBM24, COLGALT2, GLB1, ACTR3C, CCNO, MAST4, SYNC, SLC30A3, PNMA2, FIGLA, SOX1, VDR, CCDC14, TSPAN11, FRMD3, LYL1, ZNF578, CSAD, PPP1R3E, SLC30A10, MEIS1, SLC60A1, C1QL3, SPAG6, GJD2, OTP, PCSK6, PPP1R1A, B3GNT4, CALY, SLC46A1, PLEKHF2, NCF1, NFKB1, FGF8, MAP3K5, SLC17A6, DUSP6, CRIP1, KLF2, COMMD3, RGMA, TBX15, BTNL9, ICAM5, TTC34, GYPC, ELOVL3, CRYBA2, NPAS4, MAPKAPK3, PRPH, RARA, ADAMTS18, ARVCF, MAPK11, ANKRD17, SLC35D3, SLITRK5, IRX5, PRTG, BAG2, TULP4, RXRA, CNNM1, ACKR3, GALR1, GSC, PCDH10, EEFSEC, HEY2, TFAP2A, MCIDAS, DLX3, CRMP1, MICAL3, LRFN5, CKM, FOXC1, NKX2-4, ZMYND10, GDF7, HOXA1, CD22, IHH, WNT1, TAL1, ABHD14A, LRRC4, GLTPD2, FOXF2, EGLN1, GABRA4, NRN1, BMP8A, OSMR, SERTAD2, CAV1, DDX46, IFT140, ACHE, WNT3, VAMP5, FERD3L, RASL10A, OLIG1, CD1D, CA12, TCHH, GHR, SIX6, HMX3, KCNG1, SOCS2, TMCO4, SOCS3, NBPF11, EOGT, SLC66A2, AP3B1, CCKBR, AIFM2, TRADD, KMT5A, FOXD4L3, GLI3, IER5L, NRP2, PKM, TTC3, PANK4, SCGB3A1, SLC6A7, RBM20, RIMBP3C, RHOB, SSTR2, DUOX1, RAB11FIP3, CGREF1, ZSWIM6, WNT10B, KLHL17, FOXL1, HOXD12, CNPY1, HOXB13, PDGFRB, ABCA4, HOXD4, PLPPR4, CCDC93, CCND3, REEP6, EXOC3L4, WNT6, SULF1, CADPS, DACT1, DUSP5, MSX1, NKX6-1, ADGRA2, GNAI3, ST8SIA5, GAL, THEM6, LRBA, FEZ2, CTSH, CDHR1, ZMYND11, PRDM8, HPCAL4, SLC9A8, TGFB1, FOXA1, BMAL2, MCAM, PCDH17, SLC46A3, GTSF1, CMPK2, TNS3, PHLDB1, HOXA4, SLC26A4, EPOP, SKOR1, JAZF1, RAI1, DKK1, LHX9, ANKRD34B, CBLN2, HHIP, OTOP1, FAM110D, SHANK1, MROH6, HTATIP2, IL15RA, GJB2, GADD45B, NKX2-1, HOXA13, FBP1, POU4F3, ENDOD1, TJP1, WNT11, FBXL17, SYT12, GATA4, NEUROG1, GATA6, POMC, KLF4, SP6, GBX1, INPP5A, SOX9, SLC4A4, SLC25A4, CHP2, NKX2-3, HOXB7, INSRR, KCNA6, LAMB1, TLL1, ZNF26, SLC18A3, OCLN, FOXE1, HMG20B, RASSF1, HAPLN2, NIBAN1, RIPOR1, GRHL1, HLA-G, EGFLAM, NKX2-2, KLF16, TNRC18, ROBO3, ERN1, PTPN12, DMRT3, SIX2, MAP6, CACNB3, RRAD, IDH3A, PAOX, ITPKA, HAND2, POU4F1, COL12A1, TTPA, ANKRD1, TNFSF8, CHL1, PTH2, LRRTM1, FOXD2, MACROH2A1, SLC39A8, HMX2, HNF1B, VGF, SCARF2, FAM53B, ARL10, LHFPL6, STOX2, DPYSL2, TMOD2, TRIM54, NKD1, CDKN2C, BMAL1, ANP32B, SIM1, EVX2, CD38, SLC47A1, HHEX, ASXL1, HOXB2, VSNL1, ANKRD34A, LHX3, GADD45G, ZMIZ1, TET2, MAPK8IP2, FGF10, VSX1, UBE2QL1, SLCO5A1, CATSPERZ, SLC66A3, GSN, EOMES, LGR5, TUBB2B, WRAP73, VMO1, GRIN1, DLX1, C2orf72, ERICH5, TUBA4B, CNIH3, NDUFA11, DNAH11, MIDEAS, FOXQ1, CERCAM, FOXB2, LIPG, INSM1, INHBB, SLC37A1, RIMBP3B, HOXB4, TTC28, TSLP, EPHB3, ZCCHC2, ZC3H12C, BACE2, F13A1, NAAA, PRELID3A, CYP2E1, TOMM20L, LIMS2, HOXA3, MACROH2A2, RHBDF2, VPS37B, PRDM2, SEPHS1, YAF2, TBX3, CAV2, ESPN, GSX1, TRH, MT1G, AGAP3, EFEMP1, TBX20, ADAMTS1, ERVMER34-1, SIX1, RRP7A, BMI1, EMX2, PSEN2, FAM89A, CIMAP1B, CBLN1, DUSP4, CACNA1E, IMPG2, MICA, PRSS3, PLCD1, TLX3, INTS10, NKX3-1, NKX3-2, FOXN3, CYP1B1, MYOD1, ECEL1, LIPA, PCGF5, PGR, ST6GALNAC2, COXFA4L2, PLAGL1, SLC16A6, APLP2, SHISAL2A, TRIM47, CD14, DUSP8, HOXA6, ODAD3, MAPRE2, KCNC2, TWIST1, SP9, TACR1, DCLK2, CMTM4, TMEM150A, GRP, ADAMTS5, STMN2, CRACR2B, ETV5, SLC40A1, LTK, HOXA9, OSBPL6, HBA1, MADCAM1, TUT7, CALCA, PTCH1, NEUROG2, RHOU, SLC1A4, ALKAL2, BCL7C, HBM, BMP8B, FBXL16, IRX4, KCNA4, BARX1, VSTM2A, UCN, RNF43, BNC1, SOWAHA, HBA2, CCDC57, SLC7A5, PRAC2, LHX1, SHH, ACTR2, CBX4, CISH, BMP7, SGPP2, PITX2, HES5, EGR3, CPT1A, HOXB6, POU3F3, HS3ST6, HLX, GDF6, HAND1, IRF8, MIA3, CTDSP1, SAMD4A, KCNA7, SYCP2L, LEF1, HPCAL1, BHLHE40, TLL2, TAP2, EGFR, ACTA1, HOXC11, ZNF251, RAB20, FAM181B, GATA3, PPIC, DLL1, PRDM6, PDE4A, DACH1, SIX3, NPBWR1, ISL2, CDC20B, JUN, ADM, AMDHD1, GBX2, HOXA7, GAD1, NKX1-2, NIT2, SLC6A17, DMTN, ESAM, AP5Z1, PLCL2, BHLHE23, GPR137, HABP2, HOXD3, HOXA5, KCNK4, BEAN1, HOXB3, FOXG1, PPARG, PTF1A, LRRC71, BTG2, ISOC2, RUNX1, SLC25A26, MNX1, CRHBP, UCP1, HTR1A, ZNF343, CRTC3, LRRC4C, HMX1, CPXM2, DYSF, NETO1, ADAMTS9, TMEM88, CDKN2A, ABCA5, SYPL2, FOXF1, PHLDA2, KLF14, FIBCD1, GSC2, DEGS2, ECHS1, IGSF3, TCF21, NEUROG3, PENK, UAP1L1, DBX2, MAB21L2, RIPK4, IL7, CCDC170, TBX18, PAX6, LAMP5, PTMA, SPHKAP, FOXL2, MLLT6, SEPTIN5, SAMD5, NEFL, RGS10, CDH11, ITPKB, SYCN, OLIG2, LRRN4, TMCC3, FOXK1, FOSL2, ST14, HSF4, CRLF1, DLX2, ZIC4, PHOX2B, TNXB, INSYN2A, HELT, GSX2, RAET1G, COLEC12, SLX4, URAD, B4GALNT1, HSBP1L1, KL, TMEM59L, ZFPM2, RBP7, USP3, FBXL8, RASEF, BTBD17, AATF, DLL3, HIC2, ZNF436, AMER2, ADCY4, KCNK9, GRB10, SLC2A6, ZEB2, GAST, EVA1B, GLRA1, DDN, GALNT10, GP1BB, FGF9, KY, ANXA3, ADORA1, SERPINE2, PLEKHN1, LIMCH1, SPMIP2, GALR2, NLRP6, ESYT3, HOXB8, CDC37L1, CDKN2B, RUBCN, DLX4, C1orf53, CRYL1, OXTR, PLIN1, TCEA3, TFAP2C, PCDHAC2, CES4A, ONECUT3, KLF5, SOX17, NUP88, CA7, C19orf81, DPF3, KCNJ8, TOMM5, C2CD4A, ATP5F1E, TRIM2, CORO6, TUBB6, LRAT, WNT5B, PHLDB2, TFAP2B, DDHD2, SAMD11, NAV2, CXCL14, SATB2, NEFM, CAPN3, OSR1, GNAS, MSX2, GLB1L3, EMX1, ELOVL2, NPY1R, AHSG, TAMM41, RASGRF2, RUNX3, NEFH, KCNA2, KLC3, N4BP2L1, DLX6, NAT16, MAK, AP1S3, APLP1, NPY2R, CHCHD5, PAX1, PARP10, RASSF10, USP2, PDSS2, BATF3, FAM43B, HOXB5, FEV, RUNX2, SHISA8, CKB, WNT2, TP53INP2, TRPA1, NKX2-5, LETM1, KCNV1, EFCC1, IFFO2, RASL11A, CSPG5, CFAP161, GYG1, MIXL1, SIM2, TMEM266, MEIS3, SPATC1, LUZP2, CCNE1, SHISA7, VGLL2, KIAA1191, PLD1, CANT1, HOXC9, NFIL3, ASCL1, PRKCQ, AK4, BARHL2, BCL2L15, SMYD2, ARID3C, PM20D2, RING1, TGIF1, SLC16A11, TGFBI, HOXB1, LRRN2, ACAN, TNFRSF9, TRIM7, CLEC11A, C2CD4B, ANKRD63, COMP, CBX8, PMP22, RBP4, LHX8, NEURL2, RASA3, VSTM2B, HCRT, SAG, PIGZ, GXYLT2, THPO, TLX1, BCL9, PROM1, LPL, EVX1, CDKN2D, HSPA6, AMN, TPPP, ZEB1, HR, JUNB, APC2, PRSS23, FAM20A, HOXA11, SHISA3, ABLIM1, RIMBP3, PRNP, EMILIN2, TMEM62, PDLIM2, NR4A3, PDGFB, PARM1, FOXL2NB, ADAMTSL4, IGDCC3, AHNAK2, ZNF800, CFAP61, TYMP, WNT9B, GATA2, GALNT9, MCM8, TLX2, TMEFF2, ITGB3, GATA5, BEND6, LRP4, NDRG4, SLC32A1, NPY5R, NBL1, EPB41L2, FFAR4, SPARCL1, MAB21L1, SETD7, LBH, PIWIL1, TANGO2, GABRA2, TCHP, MOXD1, AGRN, DHH, BHLHE22, NTF3, ENC1, DOK7, KCTD12, SORBS3, LEFTY2, LRRC38, SPX, BCL3, BHLHE41, CBR3, SEC31B, TEKT4, ID3, FOS, PSTPIP2, VAX1, ZHX2, MT1M, ISM2, ROR2, HES2, IL17RD, TRIM44, NRIP3, DLC1, HRK, WNT9A, FEZF2, ADRA2A, SPEF2, TAGLN2, FBLN5, TAF8, DLL4, ST8SIA4, GRHL3, ISL1, SHOX2, CDC42EP2, WNT10A, PDX1, TTC32, HCN4, NICOL1, CDC42EP1, METRNL, VPS13C, ZHX3, NOG, SLC30A2, GCM2, PPP1R16B, DBX1, ZNF503, MT1A, WNK4, LETM2, AIFM3, EFNA3, PDE3A, RFPL2, TUBB1, TMOD1, LONRF2, CYFIP1, FBXL14, KREMEN1, NXPH4, BARHL1, SHC3, EN1, KLK1, PTHLH, SYN3, SOWAHB, CRIP2, ERBB3, ULBP2, SLC6A1, ST3GAL1, HOATZ, MINAR1, SOX14, PITX1, SIGLEC15, TBC1D1, CR1, SSTR1, SOX7, SLC6A5, MICOS10-NBL1, ZBED4, KCNA3, ATP9A, DPH1, YPEL2, SNAI2, ZIC1, FOXD4L1, FZD10, ULBP1, NFIB, CST1, WNT7B, CALCB, DUOXA2, HES7, HOXD8, TNK1, KAZALD1, IGFBP3, ANKRD33B, LEFTY1, ARHGEF3, HOXB9, DGLUCY, TNIK, TCF15, RUBCNL, MSC, TBX2, HOXC6, MYO5B, GABRB2, CDKN1C, CYP26C1, NDRG1, HOXC4, IL1RAP, FOXD1, FAM241A, EFNA1, CD82, PGLYRP2, ARB2A, PRDM13, DLGAP1, HEG1, MMP2, CNTNAP3B, FOXD4L6, ODF2, MT2A, NXNL1, PPARGC1B, TMEM63A, EPB41L4A, FOXC2, RNPEPL1, PEAR1, SGMS2, FOXE3, TFPI2, SLC17A7, PRR15, RAB31, OBSCN, HOXA2, URM1, KCNH4, NKX2-6, NTMT2, CRIPTO, RET, WNT8B, HSD17B8, PARP6, LHX6, ARHGAP23, SOX18, NRIP1, NODAL, LYPD1, LMO2, SCN5A, ISLR2, TBXT, NR2E1, RARRES2, TPX2, NR2F1, PRSS56, NPAS3, TBR1, HES4, RXRG, SLCO2A1, CCDC177, FOSL1, AMOTL2, CAMK2D, ARHGEF37, RAX, SFXN3, KCNIP2, IGF2, CDCP1, SCTR, LBX1, FGF17, CHN2, ESS2, HOXD1, TCAF2, TBX5, CPNE9, SLFN11, FGF18, ANTXRL, IL6R, PDGFRA, DMRTA2, EN2, FAM89B, POU3F2, FAM47E-STBD1, SMARCA2, POU4F2, CCDC85B, LRTM2, PRR18, TBX4, PTH1R, NSD2, BSX, ENTPD4, OSR2, UNCX, C11orf96, HIGD1A, PAG1, ADRA1B, OSBPL3, NBPF15, ICA1, TRIB3, MKX, GDNF, ADRA1A, CA3, ANXA2R, SYCE3, ADAMTS15, FOXI2, MEIG1, MAFB

Column: 41467_2018_8020_MOESM4_ESM.xlsx-S1B-id
Caption: towards the primed stage, even when grown in naïve-like culture conditions (2iL-I-F)1 (Supplementary Fig. **1A**)  Supplementary Data 1
Genes (1874): HOXD8, COMMD3, BAG3, ST3GAL6, LRRC3, PLCD4, ARID1A, VAPB, CAMK1, TM9SF1, ASXL1, SBDS, NTF3, MED13L, ZNF423, RPS19, NOD1, LRRN2, CNTFR, RPL30, MINAR1, HTATIP2, ARSI, CRB2, TIMM21, TXN2, SAMD4A, GSTA4, TIAM1, SLC25A28, TMEM37, TNFSF9, BTF3, HAPLN1, FIBIN, KCNA5, DUOX2, CZIB, RPRD1B, SULF2, NFATC3, DDHD2, ADAMTS19, SP9, TMEM192, C1orf122, TMEM154, ARID3A, SLC35A4, ABLIM1, GNB1L, PLXND1, GLRX, TRAF5, MACROH2A2, CYB5R1, DIRAS2, PTPRM, LMO1, FAM110B, TNFAIP1, PRDM2, ZBTB7B, ROBO2, MPZL1, BHLHE40, OGDH, CKAP4, IFI16, RHOA, ETV3, ANXA2R, PIP4K2B, TMEM132C, NBPF1, EPB41L3, LSM11, ZFAND2B, TGFB1, ZCCHC4, TXNDC5, PABPC4L, ZCCHC2, GBA1, PPP3R1, MAP1LC3A, FNIP1, ETV5, PPP1R16A, PRR5L, ZNF764, PDCD6IP, MRPL34, SGPP1, CFAP20, NCAM1, MIEN1, MAN1A2, PEA15, INSIG1, RPL6, SEC62, TRIOBP, ADAMTS5, DENND2B, GPX7, ITGBL1, IGF2BP2, MAB21L2, ZNF804A, IHO1, ATG4B, GPATCH11, TMEM123, IGIP, C8orf33, ZDHHC9, SDC4, ANXA11, HOXA7, FOSL1, PPP2R5B, APEX2, GAS1, KDM6B, LRP4, XXYLT1, TADA2B, DERL1, TNFAIP3, ASAP1, KHDC1L, DGKH, APOA2, MZT1, RGS20, LIX1, WNT3A, MN1, PPP1R1A, DOCK7, PRNP, IFIT2, DPF3, CLCF1, CDSN, KANK1, CST4, FLRT3, HOPX, SULF1, HS3ST3B1, IL2RB, NBPF9, FN1, UBE2D2, IFFO1, TNRC18, NEFL, EGLN1, ELOVL1, ARHGDIA, UBE2M, ZSWIM6, ADAM12, GHDC, TMEM250, SNAP29, PITX2, ZMYND11, ZBTB34, WDR41, TSC22D1, TMA7, CDC42EP1, CPNE8, NSDHL, HACD2, LRRN3, PCDHGC3, NAALAD2, TBC1D9, PAPPA, NEK9, FOXA2, SH3TC1, VPS33A, ZNF703, SMIM12, FOXK1, JCAD, TMEM51, CXCL14, PIGU, TCF4, ARF4, SPRED2, SSU72, DYNC1I2, AKNA, CSTF3, ATP5MG, ALX1, ARC, NABP1, NATD1, FOXI3, ABCD1, FNDC3B, FLCN, COX17, RNF24, FYN, PTTG1IP, HMGCS2, ZZEF1, ADRA1B, PARP2, ASIC3, FAF2, UNC5C, TMOD1, RALGAPB, AKT1S1, OLA1, TLE3, TBC1D19, SLC25A44, TMED10, BRD2, SCML1, ATN1, MICALL1, FZD2, VKORC1L1, PGF, PEDS1, PCBD1, VCPIP1, GYPC, HES1, PIDD1, IFRD1, DUSP3, SRF, IER5, C1QTNF3, GALNT10, FLRT2, NKAP, DKK2, C22orf23, LENG1, MEMO1, CLCN5, CSF1, PCDHGA3, RAB11A, KLHL15, RPS23, NICOL1, LRRTM1, CAMK2D, GATA6, MAPKAPK2, GGNBP2, LPP, MOB1A, UBE2K, CSNK2A2, IRAG1, TMEM9B, CEP164, PLCL1, ZFHX3, MEOX1, GATAD2B, TCN2, MAFB, DPT, SIRT4, BMI1, TPTE, GOLGA7, STK3, IRX5, AJUBA, KCMF1, CHMP4C, PIGY, MBNL2, HEXIM1, KRT8, SOX17, TFAP2C, KIAA1217, BICC1, ANKRD1, RYBP, POU6F1, TSPAN11, HOXC10, TERF2, IER5L, AP3S1, RGS5, JHY, UBE2H, SLC7A5, PFDN1, FXR2, FCHSD2, TULP4, SLC35F6, GGCX, GDF5, ANKRD13A, IFITM2, NEBL, RUSC2, CCDC97, BRINP3, STOM, ARSD, EPHX1, TOMM20, STARD8, FNDC8, INHBB, SEMA4F, ARF3, DNAJB12, CFL2, VAX2, CA13, ZNF384, SSR1, CDA, RETSAT, SETD1B, DPY19L1, PRR22, IP6K3, EXT2, CSNK1A1L, RYK, GHR, SLC2A3, PAIP1, CRPPA, PDRG1, DAZAP2, TPM2, ITGA5, INTS15, TPM4, B4GALNT3, ST6GAL1, JUND, YIPF4, UBE3B, PHF23, CSRNP2, BORCS6, TGFB3, MAPRE3, ASCL1, COL4A2, CIAO3, TMEM260, DES, TBL1X, ILRUN, CTNND1, GSTK1, BAHCC1, PDE7B, SMPD1, DLK1, SMAD5, ARL8A, SSBP2, PDZRN3, KLF10, CSNK1D, NFIX, TMBIM4, NKIRAS2, FBXL17, MMP2, JPH2, CETN2, CAB39L, MBD6, MEX3B, NFE2, RNF111, JAG1, HOXA3, AMOTL2, RGCC, METTL1, CAPN7, HOXD4, TBC1D13, IER3IP1, DIMT1, SELENOK, FLI1, PUS10, COL4A1, RGS4, IRX2, AP2B1, NEXN, AFAP1, BECN1, APLP2, NEK6, AMOTL1, TMUB2, BCL7A, AP1M1, TAX1BP1, CCDC85B, DERA, ATOH8, PEAR1, CDKN1A, B3GALNT1, MAP1A, PREX1, FNTA, SFRP4, LMAN2L, RPL14, STX8, GPN1, FGF7, PRPH, PSME2, MEX3A, SELENOT, CAPZB, MTFR1L, AMMECR1L, TGIF2, CASP10, IL11RA, KLF6, SNRNP27, PCP4, SBSPON, METAP1D, WBP1L, CPXM1, MICOS10, VCAM1, TMEM170A, TLNRD1, SNRPN, SMG6, LAMC1, SEMA5A, TNFRSF1A, ACTC1, BBC3, KLF4, COL9A2, FGFR3, IGSF3, ECM1, SOCS1, HAND1, TRAF6, GRB10, FMOD, PLEKHG1, PDGFRB, RBM42, NNT, SH3GLB1, ARHGEF25, PPM1A, CD63, HOXA9, ISLR, KALRN, VTN, ALG9, PARVA, KLHDC10, RPL31, ZSCAN9, SNAPC3, JUNB, EFHD1, LHFPL6, IFI6, EVA1C, IFFO2, NCOA6, CCPG1, POSTN, MAP7D1, MBD3L2, ANAPC13, TRIR, LRRC41, MPRIP, BCL9, DNAJC1, MAF, PTHLH, MATN3, NPEPPS, VPS37C, FGF19, ANXA8L1, DNAJA3, C1orf174, SNX2, MXRA5, OAF, RARB, SERTAD4, SRC, BCL7C, ARHGAP29, ANGPTL2, HIGD2A, ZNF706, SCARB1, MARCKS, ACVR1B, AAR2, ALX4, ZBTB20, TACC1, PALLD, FBXO4, SVEP1, RPIA, RASL12, CRABP2, PHPT1, CCNDBP1, TNS1, HTRA1, SPMIP4, DAG1, OST4, ZPR1, SRPRA, DYNLRB1, ZCCHC24, RPL11, SERF2, NWD2, PTPN9, ANKRD17, RIN3, MYLK3, TYMP, GLT1D1, NR6A1, GXYLT1, C2CD2L, DLC1, FGF9, SUSD6, SLC35B4, CNDP2, SHB, ARL6IP5, SDE2, ADIPOR2, SLC35D4, DOCK1, MED10, HOXC5, TERF2IP, PITPNA, DUSP1, SERINC3, DDX3Y, FSTL3, LPAR1, ZNF777, PLCB4, REEP4, CSGALNACT2, MICB, CRTC3, FAM110D, CDK8, RAB2B, TOR1B, COL4A6, RIPOR1, UQCC2, ERLEC1, DAB2, ZNF709, AFF4, SAP30L, DEPP1, NID2, CD48, HHAT, RIC8B, HOXC4, TMEM144, RFX4, PPP1R3D, PICALM, IQCK, CACNG4, AP3M1, ME1, ATF7, ANO3, IL10RB, MED19, RUFY1, SPMIP9, ABHD6, SLC35B2, IRF2BP2, UNC50, DYNC1LI2, EPOP, ALPK2, LTBP2, GNAL, SZRD1, ADAMTS6, DYNC1I1, NDUFA2, SYS1, MSL3, FKBP9, BTBD7, IKZF2, PPP6C, RIOK3, APOBEC3D, BIN1, BMP4, NFIA, EBF4, CDCA8, B2M, SUFU, RHOQ, CDK5R2, MSX1, PTGR1, FOXD4, VEZF1, MIDEAS, SIRPA, SRXN1, STOX1, METTL9, PRR3, SOX15, RNF145, HS2ST1, ZFAND3, MEDAG, FAM177A1, PRR16, LZIC, EPHA7, CLDN19, GAR1, FOSL2, ATOSB, SAMD5, SPAG6, UTP25, FBXO31, PRKACA, ARL2BP, NOL3, RPS25, HERPUD2, TIMM23, PTPN2, EPB41L2, ZNF467, SPON1, SH3BGR, GNAS, CHMP4B, LGALS3BP, CIAO2B, EN1, CD81, MSX2, SIAE, BGN, CDC23, HPS1, ILK, HCFC2, DLGAP4, CASK, ZNF608, MGAT2, RGL1, AKAP13, RAB11FIP1, FTH1, NRG1, RAB29, GDF15, SCUBE3, EYA3, PRRX1, PRTG, ZIC2, HADH, BAMBI, PPP1R15A, YWHAZ, DGCR6, ZNF521, STS, SMAD3, CDYL, SESN3, KCTD15, PPP1R9B, C5orf22, UBE2B, FIBCD1, ZDHHC18, C5AR1, GREB1L, SLC12A4, GABARAP, PKIG, OC90, YARS1, AMER1, UBE2I, MDGA1, SCHIP1, FOXC2, MMP17, MMP14, ITFG1, COX7A2L, DYRK2, ADAMTS9, NFKB2, CYP1B1, TMEM256, YPEL2, TNFSF12, GADD45A, KCTD1, TIAL1, MAP4, UBE2R2, CC2D1B, DENND5A, REV3L, PAX3, NME5, HGSNAT, CD14, SESN2, NAV2, MAP1B, MFF, CLSTN1, SERINC1, TOP1, SEMA3C, SRD5A3, MSRB3, UQCR11, XIRP1, CALU, EPB41L5, YAP1, NFKBIL1, PNKD, PPP1R3F, EFNA1, FBXO8, SH3PXD2A, RHOU, FXYD5, SMARCD3, CNTNAP2, HM13, EIF4E3, RAB27A, HS1BP3, CSK, RAPH1, ITPRIP, MYH11, MYOF, MYH9, NXN, DESI1, SLIT2, SLC44A2, BRI3, STARD3NL, GNG5, TMEM39A, CNN3, CHPF2, PPFIBP1, TIMP2, BCL3, FYRD1, SETD7, PIGP, ADRA2C, RETREG2, TFAP2A, MRI1, FHL3, KANSL2, CIMAP3, RPS27, WASHC3, KPNA1, MYADM, CPQ, RABIF, DHCR7, SPRYD7, WWTR1, EMX2, TEAD1, RUNX1, EDAR, FAM114A2, FAM53B, RNASEK, MED30, IFITM1, HOXB8, KAT6A, FUT8, NFKBIA, KCNG1, MAN2B2, RPL27, SNAPIN, ARL4D, CERS2, COL5A2, CEP89, RRAS, RBBP4, MZT2B, ATXN7L3, RPL9, DCDC2, HPCAL1, EPHA4, ZBTB22, TMEM87B, CNIH1, UHRF2, TCL1B, RNF115, TCAF1, TAOK3, FAM20B, GGT5, NF1, YAF2, TCTA, WLS, ZNF800, RP9, PRXL2C, HOXC6, ARCN1, YPEL5, SYNPO, ZNF117, RAB14, CLDND1, DYNLL2, CHMP7, PRDM1, GRIA3, TRIM51, CFLAR, SLC4A2, ACTN1, TSEN15, CUEDC1, MPST, SLC36A1, TSPAN14, COL6A5, KHDC3L, DCAF10, LAMB1, SRSF12, RHOF, RRAGC, PCDH8, ITPKB, NPR2, CEBPD, TCHP, SPINK2, CMBL, SMIM19, DTNBP1, ANTXR2, ICOSLG, TNFRSF19, SEMA3B, IGFBPL1, CCNB1IP1, ADGRA2, JADE2, SNX16, RUNX2, DDAH2, UBE2L3, LMOD1, DNAJB1, ZHX2, NPR3, PAFAH1B1, PIGH, NRP1, IFT25, FAM120A, PCED1B, PLD6, ERICH1, SPSB4, TREM2, SLC40A1, ERP44, MAP3K20, RBM18, TMEM120A, ELF1, BTBD9, PPP2R5E, VPS36, HOXD13, PRELP, VPS16, MCRIP1, CAP2, ACTR10, VPS4A, GAS2, MPC1, JDP2, CES2, ZNF185, GSK3B, HOXB3, KIAA0513, RNF40, PDGFC, ZFYVE1, MTHFSD, MAX, RD3, VEGFC, SEL1L, IFITM3, ZNF516, C19orf12, CCDC32, MOB3A, HS6ST2, VAMP5, EPHB3, LDLRAD4, TUBGCP4, WARS1, DNAJB9, CDC14A, ZFPM2, SERPINB6, FKBP14, LOXL2, COL26A1, COA8, CERS4, RCAN1, FAM89B, TGFB2, SELENOS, TBC1D10A, EDEM1, NPAS3, HLA-DQB1, KLHDC8B, DEF8, P3H1, SRCIN1, CCDC50, VAPA, RHOBTB3, EDEM3, HTR2A, CEMIP2, DMTN, CTSB, LHX6, SP140L, SUSD2, PPP1R14A, EFNA5, ZNF503, DIABLO, DSC3, TIGAR, B4GALT1, ENPP2, ZNF436, MAP4K4, NPPB, TANC1, SMDT1, NRP2, MAP6, CISD3, TNRC6C, PLGRKT, ZNF70, TMEM119, LRATD2, PRKAB1, MACO1, WIPF1, PCNP, TNC, MAFG, STT3A, NRGN, BOD1L1, SPATA18, DNAJC14, SLC4A4, DIAPH1, SPA17, EYA4, POTEF, COL6A3, DNAJB5, SENP3, FAM174C, YBX1, RCOR1, CALHM2, SYNE3, HAS2, ACTR1A, TNFRSF10D, RRP36, ABRAXAS2, PPP2R5C, MRPL12, ARMC7, MAMLD1, HDDC2, PYGO1, PLPBP, MYDGF, TPM1, RNF185, CPNE2, KHSRP, BDKRB1, POM121C, ZNF385A, PTH1R, APOC1, SLC35D2, USP3, LRRC4C, KCTD21, GREM2, STK40, MLLT6, INTS7, TSC22D2, NHSL3, DNAJC25, C5orf24, PRKCE, REC8, ZYX, PPP2CB, RPL24, FN3KRP, RASD1, LOXL1, FAM89A, P2RY6, H3-5, WASL, ZNF324, TMEM185A, SERAC1, TP53BP2, PHETA1, ZBTB41, PXK, MAVS, BMPER, TPP1, CTH, GBP6, EMC7, KLF13, COL8A1, B3GAT3, ZMIZ1, RTN4RL1, MYPOP, CACUL1, MYRF, CNOT4, LIN54, ICAM1, PI4KB, BHLHE22, HOOK3, INPP5A, KLF8, BCL2L2, CLIP4, RPS6, PFDN2, FSTL1, EOGT, PDIA5, OS9, HOXB6, TOMM5, MSRB1, EIF1, TMEM263, GADD45B, IGDCC4, ATXN1L, DCTN3, ORMDL1, PPT2, CCN4, TRIM44, TNFRSF10B, ZFP91, CGGBP1, PHF10, CNKSR3, PURA, BRD1, INVS, PTPN21, TRIP10, PCDHGB7, HLA-E, MCOLN1, APBA1, SLITRK2, NHSL1, EIF1AD, KLF5, KCTD18, CTIF, MFAP3, EFNA4, ELMOD3, SACK1H, TSPAN18, FUCA2, RHOJ, ZNF280C, PBX2, MAGI3, SLC16A2, VAMP3, LGR6, LEF1, MT2A, DLG1, MAPK7, EGFL6, CES1, DSP, ZBED6, KIFAP3, KRT18, CBX6, VIM, KCTD5, GID4, NSFL1C, ARIH1, P2RY11, KLF9, AP5S1, PAQR9, PERP, LGALSL, ATP7B, BTG3, AHNAK, COPZ2, LASP1, DDA1, CR1L, PLA2G15, NSUN4, COLGALT2, ARPC2, DYNLT2B, SHISA4, APOBEC3F, C1orf50, COPS8, RAB5B, RND3, B3GLCT, TNS3, MEF2C, VANGL2, PCED1A, YTHDF1, ELFN1, EVI5, BRD4, ISL1, ACTA2, PRXL2A, SNX3, TMEM88, COL1A2, IL1R1, CDC25B, TIMP3, PYGO2, IGF2, ID2, EFHD2, EEF1AKMT1, HNRNPUL2, CHD7, MEIS2, RAB10, FOXC1, FOLR1, DMWD, SOX18, JAGN1, CCNJ, NSD2, FOXP2, TAMALIN, PTMS, ANKMY2, DUSP14, WNT5A, GATA4, PIEZO2, ETV6, NIPSNAP3A, TMEM242, PXDC1, COPRS, ABI1, FOXF1, RSPO3, ALKBH3, MSN, GPR83, POMGNT1, CRELD1, BASP1, PROSER2, PITPNB, THRA, TMEM255A, TOB1, PPP1R18, CCL2, LRP2, LAPTM4A, APOA1, COL13A1, PTP4A1, CCNO, MICAL2, HOXB9, KRT10, ISLR2, TSPEAR, ZFR, ZNF410, OLIG3, PCDH18, RGS3, ACSS2, MTFR2, BIN3, TST, DOK6, AHCYL1, TUSC1, S1PR3, ATF3, CLK3, ZNF664, GNAI1, TSC22D3, GPR88, NBPF15, SP6, BTG2, CANT1, MTCL1, CEPT1, CREB3L1, PSMD9, KCTD7, IL32, RREB1, ADAM17, TRADD, ERLIN1, SHOX2, PIM1, TSPAN15, TPRX1, INO80C, POTEM, GLRB, TSKU, SP8, CD99L2, WTIP, PMP22, PTCHD4, HOXB7, FGF3, RNF144A, TEX261, EMC10, NTRK2, LAMP2, OVCA2, PRDM6, VTI1B, MKNK1, CACFD1, POTEE, CAMTA1, SALL1, NDST1, ARB2A, MYCL, HOXB1, ZMAT3, THNSL2, HOXB2, COL4A5, PRAC2, IRX1, HIC2, INPPL1, AGAP3, RTL3, NEU1, KRT17, STRA6, DCP1A, TYMS, IPO13, RTL5, ALDH6A1, SMIM29, RAC2, ZNF823, MKKS, NGF, CDC42SE1, TRAPPC3, SIRT2, CCM2, RNF43, HERPUD1, MEIS3, PROS1, RPS6KA3, FHIP2B, SCAMP2, CDC42EP3, SH3RF2, EMC3, BMP5, PMM1, H1-0, NCOA4, SLIT3, NUAK2, CDK4, TES, DNAAF9, CNOT6L, EIF1AY, KREMEN2, TPST1, SRARP, MAPDA, ZNF445, LURAP1L, PLPP4, TMEM109, CCDC86, ISCA2, TMED1, CHI3L1, PHLPP2, SYNJ1, RAB5C, MVB12B, UBE2G2, NOL7, KCTD6, MLX, MINDY3, PCDHGC4, GLIS3, MERTK, ABHD17B, PHLDA1, COL1A1, RAP1A, MAP3K8, IFT20, POFUT1, NBPF14, SVIL, ILDR2, SPATA33, MIMS2, CMTM3, ATP2B4, CTDSP1, FAM167A, RANBP9, TENT2, RNASE1, KIF26B, SERTAD3, CREM, TNFRSF21, MYL9, CDHR1, ZNF343, ITGB3, WT1, MACROH2A1, CBX8, DDX19A, ARHGAP6, KAZN, ZBTB7C, CST3, FTO, CYB5D1, RBMS1, BMPR2, CCDC80, POM121, DCPH1, EIF4G2, INHBA, WNT6, ZNF488, FAM20A, UBE2J1, CHIC2, PATL1, PINK1, FAM222A, SMAP2, BST2, NKRF, TM2D1, MFAP4, COL5A1, EHD2, KDM5D, ACTR2, SEMA6A, UBQLN4, B4GALT3, BCDIN3D, HEG1, PTK2B, DENND5B, GTSE1, MED31, GRK5, SLC34A2, PLA2G2A, CSGALNACT1, SFT2D1, OSR1, CAMK2A, LRRC73, FAM168A, SIX2, KMT5A, CHST11, SIDT2, THPO, BACC1, FOXP4, PIP4K2C, FIGNL2, SPAG9, LOX, CDH2, PAQR3, DNAJC6, SLC35F1, LONP2, MAGED2, UBE2E1, PIK3CA, SH3KBP1, MVK, ZEB2, SUPT4H1, CITED2, DHRS7, COLGALT1, CERCAM, TM9SF3, ACKR3, ARPC3, HOXC9, KDM4E, TRIM36, BMP7, FGF10, RGMA, LIMS2, RTF2, S100A11, CASP2, PRDM4, TENM4, CDH18, SEC22A, SYTL4, HOXA4, SLC6A6, LONRF1, LAMTOR5, THBS3, CACNA1G, EMC4, GMPPB, MUS81, KICS2, GPR50, FBRS, TTPAL, FARP2, PDLIM7, GDF6, GABRB1, ZNF518B, PTPN14, IL6, NADSYN1, LCOR, NUTM2A, DCAF12, PCGF2, LRIG3, C1orf159, ADK, PHF2, MBD5, POLR3D, KCNE3, PRAC1, SIPA1L2, PRKAR2A, TOR1A, FOXB1, PPP3CB, TMEM164, PLEKHH3, HPD, ZNF428, CS, RAI1, NAPA, TEX30, CORO1C, CDADC1, BCAR3, CNOT6, TP53INP2, DMPK, ZDHHC7, P4HA1, GABARAPL1, FAM168B, ARL6IP6, CA8, E2F6, TUFT1, TGOLN2, FAM174B, THAP7, TBX15, CACNB3, H2BC17, HSPA12A, TMEM127, HIVEP3, PLCB1, FNDC3A, SERPINB1, VIT, GAS2L1, LYPD1, ZC3H12A, TP53INP1, CD164, ZBTB21, DSC2, EYA1, KCNIP1, HLA-DRB1, NCK1, TTC28, MASP1, PCYT1A, RBM22, C15orf61, DDR2, RAB2A, RNFT1, LEPROTL1, IGDCC3, CPEB2, H1-10, HAND2, ZIC1, STMN2, SLX9, DEGS1, PPP3CC, AQP1, KLF2, EDA2R, SARAF, RPL35A, EFNB2, FKBP7, MAPK1, ITPRID2, FBXO7, WWOX, MORF4L1, PPP1R11, DYNLL1, RBMS3, TNFRSF9, ORC6, ASRGL1, TMEM131, PBX3, NXF1, INF2, TAF10, CYP2E1, TMEM41A, EIF2B1, DHDDS, BDKRB2, TENM2, HSPB1, PXN, SPARC, HUNK, HOXA2, CSNK1G1, ADGRL2, PRKD1, RGMB, FZD1, DLX3, ZDHHC3, CDC14B, ECE1, TCAIM, FRMD4B, NSMCE3, HSD17B1, TIFA, XPA, ELK3, NEDD4, ATP5PF, CNEP1R1, ST8SIA2, TM2D3, CCDC92, UBE2Q1, PIK3CB, MEIS1, HTR1B, ZFP64, NDFIP1, DKK1, SNX17, PCOLCE2, NECAB3, KHDRBS3, PCDHGA10, GPR20, SMG8, FOXP1, NOTUM, BACE1, ADGRF4, RNF103, TTC3, ACP2, TRH, HOXC8, MAPK1IP1L, HMGXB3, THOC7, COPB2, SLC66A2, ZCCHC12, RASSF3, H4C9, STIM1, SGPL1, MYO3B, RAB7A, CCDC167, C6orf89, CLK1, USP22, DMBX1, PCBP4, ARID5B, ANO6, KCNE4, TGM2, AP2S1, RAB12, MAPK10, RCN1, SERTAD2, ZFHX4, ERG28, MSI1, STX12, NKD1, LYNX1, PROK1, EFEMP2, NPY, CLSTN2, NPC2, TM9SF4, CPD, CTNS, SKIDA1, WNT11, CAMKK2, AUP1, LTBR, LRRC32, MTCH1, TRAM2, MAP2K3, ADIPOR1, HABP4, LHX9, ST3GAL1, RAB1A, HS3ST3A1, S100A10, UBE2G1, CFL1, SIK1, ZEB1, MSL1, RASL10B, TMBIM1, MAP1LC3B, GTF2A2, HOXB4, ROR2, CMC2, ANP32B, SNAI2, SPINK1, GAS7, FOXL2, SLC6A17, SDCBP, ACTA1, VPS25, PDLIM3, DCLRE1B, PHF21B, PSEN1, TMEM258, MID2, JMJD6, NDEL1, ZNF148, COLEC12, HSD17B12, PCNX4, ULK2, HSBP1L1, NFIC, PLXNA2, SPRYD3, ARL16, ZNF641, BMP1, EFNB1, DCTN4, RNF19B, PDCD7, CHD3, KLF11, TRIP4, CRYAB, STAT3, FERMT2, GRHL3, CAPN2, ZNF629, RBM20, EXT1, GNAQ, MAGED1, MARVELD1, VMP1, UBE2Z, SIMC1, SCAMP3
